Source: Rummagene, which extracts columns of genes from supplementary tables. Genes are given as human symbols even where the study used another organism, and not in the table's order.

Genes (591): ZFAND5 PDGFA CDKN1C DRAM1 LMO2 N4BP2L2 CYTL1 HLA-DOA IER3 NDN NDUFC1 DIPK1B SARAF FLOT1 IFI27L2 EIF3E TPT1 EGFL7 SPINT2 PROM1 CARD8 LIMD2 GPBP1 ELK3 CALHM6 DNTTIP2 SUCLG2 NPR3 EMCN TCEA2 PPA1 MRPL16 CAMLG ERICH1 RGS10 TMEM18 CDC42 EMP3 ERO1B CMBL IL27RA CENPC MARCKS RAMP2 DUSP6 DDX17 MAP1LC3B INPP4B RPL12 CNN3 CD46 GADD45B SLC25A36 JUN ARGLU1 SYF2 TCEAL4 SRSF5 EGR4 RPS27 TMEM163 SRGN SPAG9 SELENOW NLRP1 ZNF394 CD74 BEX4 IFITM3 PROCR LAPTM5 SAT2 HEMGN SSBP4 TNFRSF12A ADGRG1 GGTA1 ARL6IP1 SON EVI2B CD37 ANK3 TOMM7 RNF7 CLK1 NFIB RGP1 TSC22D2 GOLGB1 RBPMS HLA-DQA1 TMED3 HSPA1B C1orf122 COQ7 ZFP36 RPS28 ABCB1 PLAAT4 NAALADL1 CHMP2B ATP6V0E2 YPEL3 HSPA6 PSAP FAM43A HOOK1 FAU FTL CALCRL RSRC2 PDE4DIP METTL9 GADD45A FCGRT GIMAP1 ATXN7L3B LRP10 IDS RAB2A CPNE3 KDM6B CREG1 IER5 B2M ZFHX3 TCEAL9 RAB34 SLC35D2 DACH1 IRF1 DST CKB NHERF2 COX7C HLA-A RALA SOCS2 SERP1 RGL2 TUBA4A VIM CHCHD10 LIMS1 HMGA2 HHEX ICA1 VAMP5 ADGRG6 ARF4 GSTT1 SELENOP ZFP36L2 FXYD6 LDOC1 TRIM22 HINT1 ZNF467 RPL35A HLA-DPA1 EGR3 P2RY13 TFPI SIL1 HLA-DRA TMEM38B ID2 SPART HOPX TIPARP ATP1A1 ID1 KDELR1 ID3 CHST13 RABAC1 PTGR1 GPSM3 YPEL5 HSPH1 SOX18 GNAI3 NRBF2 ARG2 WASHC3 ATOSA SQSTM1 CYSLTR1 EIF1B CLEC2B SPTBN1 NFKBIA ATP1B1 PTX3 PRXL2C PBX1 FKBP1A LMNA CCNL1 CFAP210 TSTD1 MPG IL6ST COMMD6 PHACTR2 AIG1 DDX3Y MLLT3 PPDPF GNAI1 CREBRF PFDN5 KLF10 MLF2 RAB13 ARL4A CRYGD PREX2 BUD31 HBP1 AIF1 MSRB3 MCTP1 H2BC12 PRKACB MMRN1 RRAGA BST2 PPP1CB USP53 MT-ND3 DAZAP2 FGFR1OP2 SYPL1 CFAP68 RPL28 TNFRSF25 DDX5 H2AC18 HMGCS1 OST4 ARMCX1 ADAM8 KBTBD2 CD48 SCGB3A1 HLA-C ZRANB2 RAB21 ARPC1B OPTN ITGA6 CXCL2 RSRP1 ANKRD28 PIK3IP1 RPL22L1 G3BP2 RAC1 USP15 STAT3 TNFRSF10D YME1L1 BEX2 KPNA4 CIRBP FXYD5 IL18 SAT1 ICAM3 TFEC LRMDA CHURC1 GAPT LRBA DHRS12 SEC62 TCF7L2 HSPA1A NR4A2 MDK IRAK3 TP53I3 S100A4 TAMALIN NCOA7 MBNL1 GUCY1A1 SQLE CSTB ANXA5 RIPK2 MAP3K13 TAGAP CHD2 CD164 NABP1 PPP1R15A GBP4 HSD17B11 WDR83OS PPP1R15B IFRD1 PRR7 YBX3 CYSTM1 SH3BP5 SERTAD3 GSTK1 IFI16 BLVRA JAML STIM2 TSC22D3 LYN ATP6V1G1 RIMKLB RBBP6 CD109 ATP6V0A1 CISD3 RPL41 PNP HLA-DMB RGCC C9orf43 SSBP3 RHOC NECAP2 BPTF RIT1 LDLR HOXA3 CTNNA1 CD53 SMIM10 NT5C3A MAGEF1 ACOT11 CCNH SUSD3 HLF AVP KLF4 HLA-B CRHBP FOSB PLCB4 EBPL BLVRB NPC2 SCT GABARAPL2 PTK2 KIT PLK2 GIMAP7 VAMP2 EIF4A2 GCA ARRDC3 MEF2C ANKRD12 ATG16L2 MYCT1 MOAP1 CD83 CDC37 ZNF503 NUDT4 BNIP3L TSPO HLA-E BTG2 JUNB RAB5A TIE1 COL5A1 HSPB1 TNRC6B SELENOK GIMAP2 MMP28 JMJD1C ITSN2 TMEM59 CD300A EAF2 ZFP36L1 FHL3 GCHFR ABLIM1 DUSP2 IFITM2 STX3 RNMT TOX4 RYBP MAGED2 PPP1R10 H2AC6 NAMPT MTCH1 CST3 CIRSR UBC CITED2 ARL5B CAST FOS CAMK1D PNISR SEMA3C FIS1 COL6A2 CCDC171 PLD3 GATA2 YTHDC1 ELMO1 HSP90AB1 SPTLC2 EVA1B RPL39 POU2F2 TSPYL2 HPGD CALM1 NRIP1 LXN CEBPB LYL1 ACSM3 IER2 TSPYL1 TMEM123 BEX3 LEPROT H2AC8 SNU13 STK4 SETBP1 RAPGEF2 TUBA1A PRKAR2B KRT18 RGS3 RPL34 EVL SERPING1 EID1 MAP9 ADA2 UCHL1 TLE5 HLA-DMA RAB27B DRC11 YBEY NPM2 HLA-DRB1 ARL4D HOXA6 CHORDC1 SERTAD1 GCC2 SKIL VPS37B RPS12 MYH10 TUBB4B DUSP1 HLA-DPB1 C19orf38 FGFR1 PBXIP1 GASK1B MORF4L2 PRDX1 PTMS SLC25A33 BEX1 KLF2 MIDN PPFIBP1 AHNAK AHR MAFG CD52 OCIAD2 MAFF CMTM8 RRAD CLEC9A LUC7L3 EIF1 PTPRC CD59 TIPE1 H2BC21 NEU1 IDI1 EIF5 RASL10A GSTM5 AMD1 BTG1 CTDSPL MECOM CHMP1B CAVIN1 TRA2B SKAP1 C1orf162 BRI3 PHACTR1 CLDN15 CAVIN2 PNRC1 DDX3X TMEM205 SYAP1 REL MEIS1 PDLIM2 OFD1 ALDH1A1 JAK1 LAPTM4B UROD SULT1C4 RSL24D1 TOB1 UBB NUFIP2 CD63 TCEAL3 RPS29 PCBD1 ZNF706 EGR1 CRTAP ZMYND8 TAF7 JUND PTPN7 DDX24 MCL1 MLF1 SPOCK2 RABGAP1 CFH ADAM28 FOXO1 CTSS S100A6 WSB1 HERPUD1 GMPR2 BASP1 RASGEF1B HES1 RPL38 HLA-DQB1 NME3 GNG11 DNAJA1 H3-3B DNAJB4 CHRDL1 PDE6G SDCBP NKAIN2 AGO3 IGF2BP2 UQCRB FILIP1L ZFAND2A ITM2B TNFAIP2 DEDD2 CSRNP1 DNAJB1 TARBP1 IPO11 TNFSF10 HOXB2 CD55 TLE4 H1-0 NPDC1
Column: 41467_2022_28616_MOESM3_ESM.xlsx-DEG_GPI-80_vs_CD34_bulk-Unnamed_0
Caption: expressed genes (DEGs) that make up this engraftment signature is presented in Supplementary Table **S2**  Supplementary Table 2

Genes (1360): CDK6 IL1B PIP4P1 SPC24 NCAPD2 ETS2 SASH3 BAZ1B COX17 H1-3 PTGS2 WDHD1 STK26 MYH9 CBX1 H3C3 THBS3 PTMA PLEK RNASEH2A KCNMB1 EPN1 SMARCA4 TSC22D3 ILF2 TOPBP1 SAC3D1 VRK3 CORO7 MASTL BAZ2B JUND KIF15 NREP GGA2 CEP57L1 ANAPC11 NUCKS1 MLH1 FAM117A BIRC5 HSPB1 UHRF1 SNRPD3 RB1 JPT1 SRSF10 FEN1 TST CENPQ SMC4 TIPIN SEPHS1 RACGAP1 HAUS8 HSH2D RFC1 PBRM1 SNRPG PHACTR4 NUDT22 RNF130 WDR36 CDC45 GTF2A2 ITGB3BP FKBP4 ASH1L EIF3A MGME1 PHGDH MAP1A HSP90AB1 RNASE6 PSMC3IP SGO2 NFYB MIDN RGS2 POLR3K SRSF4 ADD3 HSPH1 RUNX3 CENPW RAD21 SNRNP25 SRM SSRP1 KIF17 HINT2 TOP2A LMNB2 VPS28 TRABD PTTG1IP DNMT1 SKIL PHF10 BRD8 ANP32E RAD9A RANGAP1 PRPSAP1 EPS15 MPC2 MDH1 GLIPR2 EMC6 PPP1R10 MPP1 HMGXB4 FDFT1 DSCC1 DROSHA CEP57 PRKRA NUDT8 YY1AP1 MACROH2A1 PRSS1 CASP1 CALU RALBP1 DTD2 GSTO1 DCK FOS FAM91A1 CCDC88A LGALS1 TMSB15B H2AC6 MEF2C IRF7 RBL1 UBA2 KIF4A JUN EP400 LSM3 HNRNPK PCLAF EZH2 DUSP1 ACOT8 SART1 WEE1 SPCS1 CHD4 CHAF1A USP14 STMN1 CCDC34 CBFA2T3 MKI67 NUSAP1 H2AX HELLS H3C2 DEPDC1B UBE2S MZB1 SPAG5 RNF5 CBX5 SLC25A33 MTMR12 CASP8AP2 EIF4A2 GOLGA3 PROSER1 RAD51AP1 MAP3K2 SLF2 CENPN CHCHD2 ZCCHC7 ACTR2 XRCC6 CSF1R FARSA IL2RG AAMDC BPNT2 ARF1 TCF4 KATNAL1 PPP3CB AASDH LEO1 ADRM1 PIGX RHNO1 AURKA UBR7 PHKB COX8A LSP1 PDGFA CALM2 HERC6 VCL ACY3 TRMT10B LDHA NPM1 PAK2 HNRNPR CDC6 RBM39 POLQ PPIB DCUN1D5 CEP44 SKA3 PAXX ANAPC15 ZWINT PSME1 DCAF7 PGP HMGN1 ECT2 DDX21 KIF5B SMC2 BIN2 RHOT1 DDX3X CSE1L TSPOAP1 TRAF5 IFT57 HNRNPA2B1 RFXAP GRPEL1 WDR6 CMPK1 CDYL FAM111A SMARCB1 CREBBP PRELID3B YBX1 TTK MIS12 MZT2B ACTG1 SLC25A24 STAMBPL1 TMEM109 AKAP13 PYGL IER5 KIF20B IQGAP2 SYNE2 FANCD2 SLC2A4RG KNL1 UBE2F KHDRBS1 XBP1 ALYREF BUB1 DSN1 SMC3 XPO1 CDCA3 RAB39B FOXN2 HTATSF1 NIPSNAP2 USP1 LRRFIP1 CHEK1 CCDC18 DLGAP5 CDK5RAP3 RSRC2 DEPDC1 CYTH4 HNRNPM PPP1R14B YME1L1 PKMYT1 LRIF1 NUDCD2 QPRT FKBP2 ZMYM1 HPGDS NAE1 CD81 PSMB6 VPS29 RTKN2 RGCC ATPAF1 CENPL DBNL LDLRAD4 TRAF4 CD59 H2AC16 CYC1 SERF2 RHOBTB3 COPE GADD45G NONO GTPBP4 PLIN3 CCNB2 HNRNPH3 ITM2A CDK2AP2 LCP1 GINS2 GNAI2 RNF138 ATP6V0B SNRPE NTAN1 KIF2C PSMD8 TRIM69 ANP32A CYFIP2 PRMT2IP TTF2 LARP7 H2AC20 ARPC5 SDE2 HLA-B GAS2L3 CNOT6L RPS16 VIM CLDN10 BANK1 EZR DNAJC9 PPDPF TAGLN2 NLRP3 PLEKHO1 KNTC1 RECQL KCNK17 ING2 CDC27 VPS26A KIAA0586 IQGAP3 CDCA4 YEATS4 MAD2L2 LIG1 USP11 COX7A2L SLFN13 CLNK UQCRC1 KMT2E RFC5 SWI5 PSMA4 LAT2 TPRKB ZCRB1 DUS1L UNG MYL6 BLNK KIF23 PA2G4 PRKCB GGH JARID2 BLM CD83 KIF20A COQ7 NSUN7 SULT1C4 PTPRE SLC3A2 H4C4 H3C4 GTF3A CNPY3 NRGN RAD51 VMA21 DAGLB ATP5F1B MCM4 RAN DHFR CD7 PRKDC TMA7 THRAP3 TIPRL LSM4 NIN C9orf40 CDK1 CCNA2 LMNB1 CMTM7 NIBAN3 LZIC PHF23 RPUSD1 SUGT1 RPL6 HNRNPC UNK RASL10A PSMC3 KCNE5 SRSF7 SELENOT ZNF367 PLK2 UBALD2 LRRCC1 MDC1 MLX DMAC1 DNPEP ANTXR2 SLC25A6 RNF4 ASF1B TUBA1B KIF22 CYBA POLA2 ELOC VRK1 MAFG AKAP9 MLEC SOX4 PHAX PIF1 H3C7 NFKBIA TPX2 SMTN CD69 CCP110 ABRACL CCDC50 SNAPC2 HAT1 HMGB1 TESC SMARCE1 PPIG RHEB TPR MT-CO2 RBM38 SRSF2 ZBTB1 H1-1 BAALC NDUFS3 PPIH PDLIM1 UBN1 ETF1 TMEM160 CEP78 KTN1 PLK1 SRSF3 NSD2 TXNIP MCL1 HNRNPF HP1BP3 CTCF HMGA1 TIMM17B XRCC5 TTF1 CPAP COX4I1 NDUFB6 RSBN1L CYBB GTF2A1 MCM3 G3BP2 AHSA1 ACTL6A GPSM2 TPM4 NCAPG2 COG2 CLSPN CCNF EPB41L2 BCL7A OSGEP TRIAP1 STIP1 NDUFA2 EBF1 DYNLL1 CWC22 MCM6 ATP2B1 PRC1 CDK2 PPP1R16B NUCLEOLIN MZT2A PIN1 ARHGEF39 SLC25A39 TIPE1 TOMM40 JCHAIN RBBP7 MELK RFC2 UBL5 NDUFA13 MYBL2 GLRX H2BC9 ATP5MC3 PSMB8 HLTF IGFBP7 ZNF93 REEP5 CTNNAL1 ODF2 TYROBP SERPINH1 CCNK CIP2A BTG2 GNG5 BRIP1 DNAJA4 NLN PGAM1 NDUFS6 FOXM1 PRXL2C MS4A4A CCAR1 CARHSP1 GGNBP2 LST1 CD320 ARHGDIB UBE2J1 GTF2B DYNC2I2 H3C10 ATP5MG RBM19 COX5A CTDNEP1 CD164 CERS6 CDCA5 SFPQ ST6GALNAC4 KLF2 ARG2 VDAC3 TMSB4X HNRNPD BUB1B SGO1 TLE4 EMC9 POLD1 ATL3 PSMD14 H2AZ1 HERC5 CCDC6 HMMR GTSE1 IFT74 ACTN4 PSMD13 YWHAZ LSM7 SPINK2 ETFB TPM3 SKA2 DCP2 RNF149 CENPM DDX39A RUVBL1 RNASEH2C EXOSC8 CSNK2B H2AC21 SERTAD1 CDC25B POP7 SLC25A22 MS4A7 RRM1 DUSP10 EIF4EBP2 DDIT4 SQLE TK1 HNRNPA3 TIPARP PAICS RUFY3 COQ2 UGP2 HSP90AA1 PIGU CCNB1 CYRIB MCM10 SACK1D ZC3H15 NDUFAF3 DRAP1 HDAC2 RBM14 RPS6KA4 CXCL2 RBM3 MAP2K3 POLR2A CCNC YBX3 GNG7 HLA-C NAA20 EIF1AY MCM2 CCDC167 FOSB MND1 COPRS METTL26 MED13L DTYMK VPS35 FAM111B PIH1D1 CNOT8 IFT25 ENY2 TAMALIN UBE2T CXCL3 PAFAH1B2 UBE2B COTL1 SPIB IL7R SHARPIN PKP4 KCTD5 RHOA RAMP1 CD34 BUD31 BASP1 GYPC RGS12 ANP32B SNRPD1 GON7 MIS18A KLF13 NDUFS7 KIF18B TROAP TNNI2 COX6C GSTA4 MAZ VAMP8 TMA16 MZT1 HSPA8 GINS4 IRF8 XRCC2 ARL6IP1 CYGB CLK1 CDCA2 MLF1 SAMHD1 IREB2 H1-2 DAAM1 HAUS1 EIF2AK4 HSPA1A TMEM183A USP4 MYEF2 BORA DTL C5orf22 BRCA2 DNAJB1 NUCB2 NAA38 MMS22L ODC1 KNSTRN TRA2B CFLAR FAM107B POLE3 CD38 ITM2C CDT1 OPN3 FANCI CELF2 ZNF714 NDUFV1 CKAP2 RRAGC RBBP8 NDUFS5 EAF1 CDCA7 ASB1 CENPF HYLS1 ERP29 SPC25 SAPCD2 DBF4 C1QBP TUBA1C ESCO2 IQGAP1 CCT5 IER2 ATP5MF N4BP2 LEF1 UGCG HAGH AFF4 RAB11FIP1 CXCR4 NUMA1 PXMP2 LSM5 UMODL1 SNRNP40 ZC3H14 RMI2 GIMAP7 NDUFA6 ACTR3 CD37 CEP192 FBXL3 FANCG ORC6 C21orf58 PTTG1 PLK4 NUP37 AHNAK H3C8 IDH3A ZNRD2 CDC25A GPAA1 LAP3 PCF11 GNB2 COX7A2 DDX6 H2BC3 YWHAH CDK4 REEP4 VHL PSMD2 ITPRID2 SFMBT2 IFRD1 ZFP36 MOB3A DCXR GDI1 NCOR2 NFS1 PPP4R3B DUT HMG20B ID1 BCAS4 CDK5RAP2 FIG4 ABHD17A INCENP GPSM1 PRIM1 RALY RUVBL2 NEU1 RAP1GDS1 ATAD3A CKS2 DCTN3 NEDD1 MCM7 NCAPD3 LTO1 NAA35 DKC1 UBE2I ITGAL MICOS10 GSE1 NRM YY1 BCL2 VDAC1 UBE2C ECI2 H2AC15 HOXA9 AHDC1 SCPEP1 DYNLT1 KCNJ14 CPA3 ARL6IP6 EGR1 ZZZ3 COXFA4 KIF18A CCND3 ALDH16A1 PIK3AP1 INSR DECR1 FCER1G GMNN DDB2 H2AC17 ATAD5 TNRC6B NUP62 ARID5B FKBP5 ANKRD27 UQCR10 CD79A CEP55 YWHAB CYB561A3 CLASRP SASS6 ADAR TRAIP CFL1 ITGAE PLP2 TOP1MT KARS1 ASPM YRDC FKBP3 ZC3H6 CDC25C LRR1 HDGF NCAPG NUDT1 RCBTB2 TMEM256 RBM4B IDH2 TIMELESS ATP5IF1 TTC7A CEP128 NUP107 EIF5 NEDD8 ARHGDIA SATB1 UBE2A CEP135 S1PR4 CAPG RBBP6 ARPC2 INAFM1 PPID SARAF ANLN PPIA BCL2L12 TENT5A MYADM SH3KBP1 NDUFB2 LTB CRK PAQR4 PPM1G ID3 TIMP3 SMC1A LMNA MRTO4 SLC25A5 STRBP RAD51C IMMP1L MS4A1 SSNA1 NOL11 TMSB10 VPREB1 DUSP5 STARD9 CKAP2L PSRC1 RPL39L PAG1 ANKRD28 EIF4A3 PIMREG RNF26 DNA2 PSMB2 COMMD4 CMTR2 RFWD3 UGGT1 POLR2E BOLA3 MPO PCNA PLEKHF1 ECI1 KRT10 E2F8 CAVIN2 SUPT16H ROCK1 ABCF2 MAP9 HNRNPA0 SCN3A TEDC1 CDCA8 KDM2B RAB21 PUM2 OAZ1 MCMBP CNTRL ACTN1 STIL CIT CAP1 JUNB CTSZ PPP1R18 KPNA2 TMIGD2 GMDS SUB1 SUMO3 TASL POLD3 SFR1 KCNAB2 RASGRP2 ZGRF1 RBBP4 SLC20A1 SERPINB8 GAPDH H4C5 IQCB1 CENPA ILKAP LLPH H2AC11 HMGB2 PHF20L1 ABCA13 NDE1 B3GNT2 CALM3 FCHSD2 ADA ATG101 ZNF76 H4C3 NIFK SEPTIN7 TPGS1 PGLS IMP4 CPSF7 ODF2L CEP295 POLE4 CD44 KLF10 TRIM28 MRPL4 CFD TSNAX WDR1 CBX3 H1-10 ELOB EI24 AKIRIN1 EMB SUZ12 IFT88 PARK7 NUF2 PSIP1 HMGN2 SRP14 SHCBP1 RBM18 DBI IKBKB ACAT2 PRP4K NDUFA9 CEP152 PRELID2 CKS1B RPP30 RAP2A LBR PRSS3 TYMS TSC22D1 CENPK FBXO43 SNCA KPNB1 TUBB RHOH SF3A1 RRP12 ATP5F1E BCO2 TXNL4A TCF3 H2AC13 KRIT1 RASSF2 DUSP2 DEK PARPBP PPP1R15A RPA3 MRPL51 FBLN1 PSMB3 ACTB AUTS2 NFATC2IP HSPA1B IDS ASF1A GADD45B TMPO DDAH2 ARL6IP5 MAD2L1 ZFP36L1 NT5DC2 RSRC1 SUN2 RCCD1 SLC7A5 PTMS TNFRSF12A WSB1 SRP9 NDUFB4 MNS1 MAGOHB VPREB3 HYI MPC1 SPNS3 IER3 HMGN5 POC1A ZBTB11 SIVA1 TBCD SNRPB RB1CC1 TRIR RUNX1 TOP2B CCDC112 CCDC14 GPATCH4 TMEM106C SLBP ARID1B RAE1 BRCA1 CALM1 DRG1 H1-5 SF3A3 RRM2 TMBIM6 ARHGAP11B HSPA14 STAG1 COPB2 MRPL36 SNAI1 FDPS PSME2 SPA17 CKAP5 AEBP1 RAB1B RFC4 CENPU SPDL1 IGLL1 KLF6 RGS14 HSPA6 CENPH PKM CDC40 AFF3 SPP1 MCM5 EIF1 H1-4 TEDC2 HJURP CIAO2B LTBR PHF19 NME1 DNAJC8 PIDD1 HSP90B1 NOC4L FXR1 SRRT CORO1A PSMA7 SYAP1 ARL4C GPR183 CXXC5 BLOC1S1 SMIM24 CNIH4 CACYBP TUBB6 GSN GALNT2 MYCBP2 CLTC KIF14 RBMX RANBP1 IL10RB E2F1 TFAP4 ATP2A3 EXOSC9 BUB3 HMGN3 G2E3 FBXO5 DYNLT2B C1orf35 EVI2B ARHGAP11A ERP44 CCL4 CHEK2 CMC2 MT-ND6 MRRF NFE2L2 OIP5 H2AC14 TTC3 SEMA4D NKG7 AHR AFF1 EIF4G2 UBB KCTD9 EMP3 AP2S1 TACC3 CENPE SQSTM1 C12orf75 TUBB4B PCNP ZFAND2A NCAPH2 ZDHHC12 BZW1 TOR1A SOCS2 SHMT1 CLEC11A ARMH1 ORMDL2 EIF1B RPA2 AIMP2 CTSB DDB1 YWHAG COX7B LSM14B TUBA4A CCNL1 IRF2BPL MRPL23 PFN1 SELENOF PPP1CA MIS18BP1 SLC12A9 NDC80 MYC MSH6 SEC22C MEF2A NEK6 SAE1 HES1 GNAS ARHGEF40 PLAC8 C19orf53 PRR11 SH3BGRL3 KLF4 IKZF1 SEC61B RREB1 HIRIP3 P2RY8 NAV1 GNAI3 RBX1 HMGB3 COPS3 ARID3A KIFC1 RFLNB RNASEH2B DAZAP1 NASP NEK2 IL6R NFKBIZ RPGR ASXL1 E2F2 PRIM2 ADISSP DDX5 EEF1D CEP63 H2AC12 ATP5F1A PRAM1 C3orf62 KIF11 SRRM1 ACYP1 AURKB ALDH7A1 SORD TMEM18 ANXA1 GLRX5 TUBG1 CD99 SCLT1 YTHDC1 TMEM97 NOP56 MXD3 RIF1 FABP5 WDR76 MRPL22 PTGES3 CEP70 ARPP19 DCPS PSMC4 H2AZ2 GPATCH2 RIC1 CDC20 ZFY ATAD2 NCAPH CDKN3 BANF1 MTHFD1L HLA-DMA IRF1 USP37 PTPN7 DIAPH3 FIRRM ERH HCST BARD1 RGP1 EGFL7 TCF19 SLC2A5
Column: 41467_2022_28616_MOESM4_ESM.xlsx-all_DEGs-gene
Caption: the top enriched genes in cluster 0, closely followed by VIM and ID1 and ID**3**  Supplementary Table 3

Paper: PMC8888592
